Paper: PMC6737834
Gene lists read by software from the paper's tables and supplementary files (Rummagene). Names were converted to human gene symbols, whatever the organism studied; row order is not kept.

Column: fphar-10-00967.nxml--Genes
Caption: CA, USA as described previously (Chen et al., 2017). Primer sequences were shown in **Table 1**  The Q-PCR primer sequences for ratα-SMAReverseCOL3A1GRP78CHOPBaxBcl-2IRE1ATF-6GAPDH
Genes (6): BCL2, COL3A1, DDIT3, ERN1, GAPDH, HSPA5
